Paper: PMC12824707
Source: Rummagene, which extracts columns of genes from supplementary tables. Genes are given as human symbols even where the study used another organism, and not in the table's order.

Column: BLOOD_BLD-2025-028988-mmc2.xlsx-04_flowCytometryAntibodies_ptC-antigen
Genes (6): CD38, FUT4, KIT, CD14, CD34, CD33

Column: BLOOD_BLD-2025-028988-mmc2.xlsx-05_flowCytometrAntibodies_ptABD-antigen
Genes (8): CD33, FUT4, CD34, NT5E, IL5RA, CD14, CD38, CCR3
